Paper: PMC11638664
Gene lists read by software from the paper's tables and supplementary files (Rummagene). Names were converted to human gene symbols, whatever the organism studied; row order is not kept.

Column: PATH-265-26-s003.docx-2-Gene_symbol
Genes (34): AREG, ATOH1, AXIN2, CCND1, CDH1, EFNB2, EGF, EGFR, EPHB2, ERBB3, EREG, F10, F2R, F2RL1, GAPDH, GSK3B, HPRT1, ITGB2, KRT20, LGR4, LGR5, LRIG1, MKI67, MUC2, NANOG, NOTCH1, NOTCH2, OCLN, PI3, SOX9, SPINT1, TACSTD2, TIMP1, VIM
